Paper: PMC6168379
Gene lists read by software from the paper's tables and supplementary files (Rummagene). Names were converted to human gene symbols, whatever the organism studied; row order is not kept.

Column: v1.xml-Table_2-Candidate_genec
Genes (7): PRKCA CCL2 CACNA1C PDE3B FLT4 NOSIP HSP90AB1
